Gene lists read by software from the paper's tables and supplementary files (Rummagene). Names were converted to human gene symbols, whatever the organism studied; row order is not kept.

Genes (52): ABCB11, ACAT2, ACRV1, AEN, ARMC2, ARR3, ATP2B4, BCLAF3, BEX2, CASP2, CYP20A1, DLX5, DNAH8, FGF7, FMR1NB, GNRHR, GTF2I, IL17F, KANK4, KCNJ13, KDM4A, KERA, KRT6C, LRP2BP, MGMT, MUC1, NDN, NECAP1, NPL, NR5A2, NSDHL, PGK1, PRG3, RAB32, RAD51D, RB1, RDH5, RECQL5, RLN3, RNF185, SAP18, SLC18A2, SLC9A6, SMPD3, SNCB, THOP1, TIMM9, TMEM47, TRIM17, UPK2, VPS18, WDR5B
Column: 1476-069X-12-33-S1.xlsx-S_3-Unnamed_2
Caption: both categorizing the samples into three groups: BPA-low (n = 22), BPA-intermediate (n = **1**)  Additional file 1: Table S1 Distribution of urinary BPA concentration (ng/ml). Table S2. Pyrosequencing Primer sequences. S3. Candidate Genes. Table S4. Gene ontology enrichment analysis using LRpath. Table S5. Cytoband enrichment analysis using GSEA. Table S6. Differential methylation in BPA interacting genes  Click here for file

Genes (30): AR, ASPM, BCL2, BRCA1, C11orf52, CYP3A4, DTL, ELL2, GREB1, HKDC1, HOXA10, INHBE, IQCH, KATNA1, KIF4A, MMP10, NCF2, NCK1, NEDD9, NRP1, PLD1, RACGAP1, RIPOR2, SLC3A1, TBC1D7, TK1, TRIP13, TTR, VGLL1, YBX3
Column: 1476-069X-12-33-S1.xlsx-S_6-Unnamed_2

Paper: PMC3655072
